Paper: PMC5988037
Gene lists read by software from the paper's tables and supplementary files (Rummagene). Names were converted to human gene symbols, whatever the organism studied; row order is not kept.

Column: NIHMS69098-supplement-Supplementary_information.docx-8-Gene
Caption: A list of members and affiliations appears in the **Supplementary Note**
Genes (22): ADNP, AKAP12, ARID1B, CCL8, CEP78, CHAC2, CHD7, DYRK1A, FOXP1, FSCN2, IFNK, KAT6A, KMT2A, KMT2D, MED13L, METTL3, MYH7B, NAA15, NOTCH1, NSD1, TAB2, ZFHX3

Column: NIHMS69098-supplement-Supplementary_information.docx-9-Gene
Caption: A list of members and affiliations appears in the **Supplementary Note**
Genes (21): ACER1, ALPK2, C1RL, CDK13, CHD4, CHSY1, DIAPH3, GPR155, IFT140, LLGL2, LRRC36, MFRP, MYH6, NSD1, PACS1, PGAP6, PRKD1, PTPN11, PTPRO, SIK1, SULT6B1

Column: emss-69098.nxml--Gene
Genes (13): ADNP, ANKRD11, CDK13, CHD4, CHD7, DDX3X, DYRK1A, KMT2A, NSD1, PACS1, PRKD1, PTPN11, TAB2
